Source: Rummagene, which extracts columns of genes from supplementary tables. Genes are given as human symbols even where the study used another organism, and not in the table's order.

Genes (11): BAX, MMP2, FN1, TNC, MMP3, ACTN4, FGF8, PTGS2, MMP9, ICAM1, GAPDH
Column: oncotarget-04-362.nxml--Gene
Caption: of RelA/p65-dependent genes was established by semi-quantitative polymerase chain reaction. cDNA was generated from **2**  Oligonucleotides used for amplification of cDNAsGAPDH18SRelA/p65ACTN4ICAM1TNCFN1BAXPTGS2FGF8MMP-3MMP-9MMP-1MMP-2

Paper: PMC3712580
